Paper: PMC6975549 (part 11 of 11)
Gene lists read by software from the paper's tables and supplementary files (Rummagene). Names were converted to human gene symbols, whatever the organism studied; row order is not kept.

Column: pcbi.1007607.s008.xlsx-gemcitabine-Unnamed_0
Genes (891): STRA6, COL13A1, CENPU, LRP2, DNASE2B, PLPP2, CFAP300, AGR2, CMTM7, KRT86, DYDC2, SYNDIG1, FBXO2, ATF5, ROS1, CRLF1, REG3A, EXT1, FILIP1L, FUT2, GPX2, OPCML, PEG10, HSD17B14, MID1IP1, IFI27, CD14, THEM5, DMD, SCGB2A2, PLA2G2A, REN, CALY, SGK1, ADAMTS1, CAPG, REG4, C12orf56, GPR15LG, TMIE, FHOD3, MAGEA1, CYP4F3, NAP1L5, PLA2G5, NLRP2, DHRS2, TLR2, PTPN13, HSPA4L, DPP4, FAM133A, BCHE, KCNAB1, ETS2, ALDH3B1, ADSS1, ULBP2, FUCA1, BATF2, HAPLN3, VEPH1, GPR87, ANTXR2, PTGFR, GIMAP4, SLC16A2, MRPS26, SPMIP6, HLF, RARRES1, CFAP276, ACSM5, CELF3, BEX3, SLC18B1, GNG11, SMOC1, PKIG, ADM5, C5orf46, UBE2E3, HOXB3, TNFRSF18, SGPP2, E2F5, STEAP2, GABRE, GABBR2, LMX1B, BAALC, LY96, MAGEH1, COL5A2, TSPAN11, MACIR, MISP, GNAI1, MT1H, TPSAB1, CACNG4, MDFIC, ERP27, DCAF4, PCDHB5, NOVA1, UPK3B, FRMD5, ISG20, ZNF521, SLC14A1, CAAP1, MTARC1, ECM2, FCN1, CALML5, XYLT1, IER3, AQP4, PLOD2, NMRAL1, GKAP1, KLHDC7B, RGS2, KLK1, IRX4, NRK, P2RY12, APOOL, ADRA2C, MEIS1, GREB1L, COL4A3, SPINT2, LHFPL3, GINS4, POU3F3, THBS2, PCLO, ASS1, ZFP82, GRIK3, GOLGA8A, BACE2, MAP2, JCHAIN, SERPIND1, RORA, ASPHD2, TDRD9, GREM1, UGT2B7, SPRR3, LOXL1, CA12, CEACAM6, GLYATL2, MACROD2, A2ML1, FYB1, GATA2, NR2F1, COL15A1, DKK1, MYOM2, PLIN2, CALB2, CR2, SIX2, SERPINB5, ACP6, LAMA4, ADM, EPHA7, B4GALNT3, PF4, ALCAM, FAM180A, C1R, PRRX1, HSD17B8, NAALADL2, SLC43A1, CXCR4, NTNG2, MLF1, PTN, MT1E, RETREG1, ASIC1, KCNN3, FMO2, NEFM, PPARG, CCDC160, SHISAL1, STAT6, SEMA3E, FAM20C, LMTK1, SERPINB6, SOSTDC1, NPTX1, TGFA, CCDC15, EGF, PLAU, CXCL14, MAGEA4, OPN3, TNFAIP6, CD200, ATP8A2, RBP4, DCLK2, TBX18, NGF, BMX, CLIP4, ATL1, HMGCS2, PRKAA2, BTC, TMEM98, SOX21, NPY, ICAM3, RGS10, STEAP1B, HBB, HTRA1, CDH26, GUCY1B1, ABCC2, CHST11, SLC38A6, ST6GALNAC2, DUSP26, ARL14, CPA6, NAPRT, IGFBP1, SALL1, ADH1C, SPAG6, HMCN1, CRYAB, PCSK9, SLFN11, CCN2, CAPN9, LY6H, SCGB3A2, LAMA1, NDN, MNX1, AADAC, CYBA, ADGRF5, IFIT3, ANGPT2, SLC26A3, MYH7, SYTL2, PDLIM4, TRIP6, TSPAN13, TMEM171, DYNLRB2, TCEAL5, KCNIP3, CHST9, OR51E1, NPR1, IGF2, NMB, SLC7A5, H1-0, GATD3, NKAIN4, TUBA1A, MACC1, ENPP2, MMP24, PIK3CG, PLXNA2, IGF2BP2, TSPAN8, SFRP1, GPCPD1, FBXO32, SHD, PLPP4, SMIM10, GSPT2, PTPRO, NEURL1B, SERPINI1, SLC6A1, GLIPR1, ZNRF2, NAP1L2, TPM2, TMEFF2, TCF7, S100A9, PTPRT, PLS1, FADS1, KLK8, ITM2C, OGFRL1, RASGEF1A, LIFR, HOXD8, ABRACL, DRC11, PLAAT4, RSPH4A, PLAT, ARHGEF5, PPL, SLC35F2, ZSCAN18, FERMT3, BNC1, ID1, ID2, COL14A1, EVA1A, GLT8D2, RAB34, TSACC, GCNT3, ABCG1, SELP, PHGDH, PIR, TEKT2, FABP7, HHEX, TENM2, SPP1, MGP, SYNM, VNN1, PLCH1, PDIA5, MAMLD1, SIX4, TNC, KCNMA1, SLCO4A1, FAM162B, MCAM, PLPP7, LGI3, ESM1, HSD17B2, EPYC, MNDA, ADORA1, HAS2, GRB10, TMEM200B, SACK1F, ENAH, RBP2, MOB3B, NELL2, DGKG, CIMIP1, LRRC17, MMP9, AOC3, NID2, MAFF, PCDH9, TRIM2, PAK3, GAL3ST3, IL24, MORN5, LMO2, COL1A2, GSTA2, SOWAHA, HLA-C, LDLRAP1, BAAT, PLEKHO1, BCAR3, HPD, MMP1, APOBEC3B, BFSP1, GATM, CCDC184, F10, SOX8, LCN2, FXYD7, PLBD1, S100A2, S100P, COMP, YPEL4, HSPA2, C1QL1, CHST7, TRIB3, SERPINB3, LXN, RPP25, BMPR1B, ABI3BP, SPTSSB, TNNI3, BANK1, KRT4, TENT5A, TWIST1, TENM4, EOMES, TNFSF9, S1PR3, SLC30A2, KCNMB1, ALDH3A1, GPR39, IRX3, PCDHB2, SSTR1, TMSB15A, EPHA3, LARP6, RAET1G, EMP1, C8orf48, CEP250, SERPINA6, BPIFB2, SCEL, LOX, RHBDL2, KLK7, GAP43, CXCL3, SCUBE3, CNTFR, EFNA5, FAP, MAFB, SERPINF2, SNAP91, RNF128, GALNT5, IL20RB, UBE2D4, ZNF135, CCL2, CA8, PID1, SCN3A, GPC3, MYOZ1, SULF2, TSPYL5, CKMT2, RPS4Y1, SLC7A11, KANK1, EHF, JPT1, PROSER2, MAPK8IP1, IFT122, CYTL1, MINPP1, CLIC3, CRYM, UPP1, ANXA10, COL2A1, HPCA, H2BC5, ILDR2, KBTBD12, PLEKHM1, TMSB4Y, KIF21A, PLCG2, DISP3, MSLN, IVL, GSTA1, C7, COL17A1, CMTM5, HOXB13, TRPC1, MUC1, RTN4RL2, GDF15, SLC9A9, TACSTD2, PLPP3, GLUL, HTATIP2, CCL8, CMKLR2, LACTB2, CYP3A5, STK33, SDS, DUSP9, PTPRU, GSTZ1, GPX7, SPARCL1, SIX3, LFNG, TJP2, TMEM200A, SCG5, CHST2, IRX1, SMOX, CDKN2A, S100A7, ADCY8, DCAF12L2, EVI2B, VSTM2L, MOXD1, TBX21, SCG2, FAM3D, CST2, CLPSL1, PCOLCE2, GPNMB, CFH, NPC1L1, SLC7A2, SEMA5A, DKK2, MAOB, DCLK1, SCTR, GYPC, HTRA3, MAP1A, DKK4, P3H2, HRK, NQO2, ATP1A2, ESPN, ATP6V0A4, PCSK1, SFTPB, TGFBI, AOX1, FUCA2, SFRP4, ALPP, SULT1E1, CLDN2, TDRD7, GLCE, AQP5, LRMDA, MEIS2, PNMT, NINL, F3, ADGRD1, RILP, DUSP5, CA9, HYAL1, AKR1B10, HPGD, KRT23, NTN1, OLFML3, PIP4P2, PPP1R14D, TCF21, OBP2B, NMU, LPAR3, EFEMP1, IL1B, DCBLD2, COL7A1, VXN, PABPC4L, MACROH2A2, BPIFB1, GSDME, KIF20A, MGST1, MANSC1, DCBLD1, MAP1B, GBP2, THSD7A, GALNT14, NFIB, TSPAN1, SCD, PI3, SAMD9, PSAT1, IDO1, H2BC21, ADM2, KLF2, CABCOCO1, COLGALT2, PRSS1, DNER, HK1, PYGL, SPEF1, LRRC32, VWA3A, AGR3, CXCL1, SERPINE2, BMP4, BRI3, PTGES, ST3GAL6, CPAP, JADE3, GEM, CCL11, IFITM2, NCCRP1, ANTXR1, CHST6, NECTIN3, SCRG1, WFDC2, MYEF2, VGLL3, EDIL3, ESR1, DPY19L2, DCN, PIGB, MELTF, MXRA7, FOLR1, PNMA2, CST4, PABPC1L, OLR1, KRT19, WNT7A, HBQ1, FSTL1, ECHDC3, FABP6, TMEM47, NTS, NSG2, METRNL, UGT2B15, DPT, LRG1, C9orf40, EGFL6, PNCK, AKAP6, KLHDC4, GSTP1, CCDC152, ANKRD65, CAPN13, SLC12A2, CETP, KLHL9, FAS, NME3, ZBTB7C, KRT14, TYMS, RAB26, SFN, LURAP1, VLDLR, EFR3B, CYP4B1, PLA2G10, CHST4, ENTPD3, TAC1, GRPR, IL7R, CWH43, REC8, ECEL1, ASRGL1, CPED1, CYP27C1, PSTPIP2, SULT1B1, ERICH5, TMEM176B, FRZB, CYP2R1, STOM, ELF5, MAL, TNFRSF10C, SLC26A11, MSX1, RBCK1, GLDC, H3C4, ASPHD1, CCND2, PIEZO2, NMNAT2, KHDRBS3, TMT1B, SCUBE2, FAIM2, CILP, FAM110B, SLC16A5, TIGD7, CIART, EEF1A2, CHCHD7, IL13RA2, FASN, MSH2, HOXA13, GJB2, CPPED1, MMP3, NTRK3, ZC2HC1A, SLC22A3, BEX4, PCDHB10, NPPC, KLHL27, TMEM163, RASSF10, CTSE, CDK6, FOSL1, DZIP1, TFF1, ALPG, SALL4, STK32A, PLA2G1B, BMP2, GPM6A, NR0B1, OGDHL, LRRN4, HSPA1A, ELOVL2, TRIM9, LPL, SQOR, CPT1C, MPEG1, STEAP4, VSIG1, NNAT, ATP13A4, COL10A1, CXCL5, CTSS, MKRN3, NLGN3, GALNT15, TMEM218, OLIG2, BMP6, SPX, ANKRD1, NRXN3, NCF2, ADAMTS2, EPS8, NT5E, PCSK5, SH3RF3, HTR2B, DDIT4L, LCP1, IRX2, UBE2C, GIMAP2, SEMA3B, PRICKLE1, LTBP1, ARHGAP18, PREX1, DUOX2, BPGM, FGF7, DNAH5, TSPAN2, RSAD2, COL9A3, PITPNC1, APBB2, KIF1A, COL6A3, CALML3, RERGL, C2CD4A, GFAP, CYP1B1, NEXMIF, PLEKHB1, RGS1, CLDN16, CC2D2A, AOC1, XDH, GBP6, TAS2R5, VSNL1, MUC21, CHI3L1, A2M, MAF, PTGER1, CSAG1, SLC27A2, SLC22A17, UBE2E2, NICOL1, PPP1R1B, SLC16A8, ERO1B, COL4A6, APOC1, TUSC3, MGAT5B, DLG2, GRIA3, CLIP3, TESC, TNFRSF11A, MMP11, FAM149A, CASQ1, TIMP2, FERMT1, OASL, VSIG2, CFP, RRAGD, PITPNM3, SELENOP, ADRA1B, HMOX1, RND1, SP6, IGF2BP3, KLHDC7A, SLC27A5, CLMN, CXCR6, PGM5, CIMIP2B, KRT13, HORMAD1, CAPN8, ZNF467, GPRIN2, SPOCK1, MAT1A, CPLX2, KCNK15, IL4I1, PLN, SERPINA1

Column: pcbi.1007607.s008.xlsx-etoposide-Unnamed_0
Genes (892): KIF14, CD3D, GSAP, TMEM98, QPCT, CENPV, CEP15, LCN2, FMOD, HBQ1, PCSK5, COL14A1, SEMA6D, ABCC4, SYTL2, PPARG, ID1, PABPC4L, SLC8A2, GCDH, HYAL1, INSYN1, IGFBP2, ASPA, GBP2, MUC15, HTRA3, ACE2, OLIG2, LMO7, CUX2, GLIPR1, LTF, STK33, HSPA6, CLDN4, SLC14A1, CLPSL1, INSL3, NTS, TSPAN13, TPBG, RASSF10, TMCC2, APOBEC1, TRIP6, AQP4, TMPRSS11E, RCAN1, FLNC, SPAG6, MN1, IER3, PROM2, AGR2, SPEF1, GZMB, CABCOCO1, ACKR4, DYDC2, CD163, MPP1, HENMT1, PKP3, SHISA2, MFAP2, PCOLCE2, COL1A2, CHGA, FBXO32, GSTA2, ENTPD3, NLGN1, C1orf116, MMP11, SLA, FAT1, PMP2, HMOX1, PXDN, AKAP6, COL21A1, PSD2, GRIK3, BRI3, ERBB3, DDHD2, CASQ1, COL9A3, BPIFA1, ILDR1, LAPTM4B, GPR34, FAP, CCDC80, PDE6B, CHI3L1, GJA1, HLF, DES, ERICH5, TUBB6, PAX8, C6orf141, GRIA2, HOXC4, EDAR, AKNA, CYP4F11, GJB1, SFRP5, RGS7, SELP, MPPED2, SOX21, HTR2B, APLN, DCBLD2, HPS3, SLC12A2, WNK3, PGC, DUSP9, PLA2G10, SLC9A9, VCAN, CTSE, SLFN11, CAPN6, CCDC74A, GADD45G, NCCRP1, HSPA4L, NIPAL4, S100A11, CPB1, LRRC61, GATM, LRRC25, CCR4, PLOD2, MAP1B, PPP1R1B, ALCAM, BBLN, ZNF83, TRNT1, GCA, SIRAL2, CDH10, PLEKHO1, SELENOM, TENT5A, SOCS2, ADGRF5, PPP1R3D, ANPEP, CFTR, S100A2, PLA2G2A, CACNG6, CD40, NXT2, BRK1, PLA2G12B, MESP2, SLITRK4, TENM2, ICA1, COL2A1, THEM5, PCDHB10, HORMAD1, SACK1E, MS4A15, PRRX1, DOK5, ICAM5, ZNF682, BRF2, TANC2, TCEAL5, TMEM145, DRC8, LRRC4, KYNU, RPS4Y1, SERPINA6, ROBO2, SLC18B1, ACSM5, PTK7, DIO2, CLIC6, DHRS7, RGS10, HAPLN3, SULF2, GLOD5, IDO1, IL17RB, MAPK10, UGT2B15, KIF1A, FOXE1, RERGL, HEPACAM, IGFBP3, SCGB2A2, PRSS12, STXBP6, FAM162B, MDFIC, SCN3B, MORN5, CIMIP1, CILP, CMKLR2, DKK1, MEGF11, ZDHHC8, LRRC17, LCK, SLC16A4, CPE, USP43, BANK1, KRT14, CFAP141, ZNF649, YBX3, OLFM4, NSUN7, EDN1, ZNF418, ZNF467, THY1, NAV3, ARX, MT3, ACOT4, MFAP4, PIEZO1, PTX3, LOXL1, LGALS2, AEBP1, MTARC1, SLC16A9, F3, CXCL16, CILP2, C12orf57, LHFPL3, FGF1, FGD6, NTRK3, ID2, NELL2, C2CD4B, KLRB1, ZFP82, KAZALD1, LYPD3, PPL, GNG11, PAMR1, CPA3, FUCA2, FIGN, ADAMTS1, TMEM47, MLXIPL, GUCY1B1, PXMP4, ASPN, PRRX2, TSPAN2, P3H2, SH3RF2, TAC1, MSX1, OBP2B, TCEA3, DEFB1, LRRN4, MET, ZNF469, TDRD9, CYP39A1, SLC13A5, FCGR2B, VLDLR, H1-2, SHISAL1, SOWAHA, BST2, ARL10, CYP11A1, GSTA4, WT1, KBTBD12, BNIP5, KCNK5, SLC8A3, EPS8L3, ZEB1, BIN1, ZC3H12C, MGAT5B, GRPR, FST, MAP7D2, IGF2, MAFB, TMEM59L, SYN2, NTRK2, KCNS3, SERPINB6, TMEM132C, HGD, OPCML, CRYBG3, MACROH2A2, B3GALT2, PRNP, PLS1, FJX1, CDK5R2, KLK5, SAA1, PLAA, RAB20, PIEZO2, ADGRF4, ARHGDIG, PEA15, NETO2, TIMP1, FAM110B, UCHL1, ONECUT2, MYO5A, ZC2HC1A, KRT6A, HSP90AA1, OGDHL, GALM, ASH2L, LAMP5, BCAR3, ME1, PCP2, KCNAB1, PCP4, DNAH2, NTNG2, SLC38A1, SLC35F1, SERPINB5, TNFSF11, C9orf40, PARP6, STRA6, NDRG4, OLFML2B, H2BC12, SOX9, COLEC12, DLX5, FAM149A, AZGP1, NDP, MYH7, KCNMA1, CES4A, NICN1, TMEM45B, FAM221A, EVI2A, HLA-C, TRIM54, ENKUR, CAV2, DCLK2, CCDC184, CYP4B1, PLAGL1, KCNJ16, TUBA4A, ATP1B1, CLDN1, RAB25, RBPMS2, TMOD2, CD209, LRP2, H1-0, PLPP2, STOM, CTHRC1, C7, RGCC, LGALS3BP, GBE1, GPT, DLGAP1, TMEM132A, LYPD1, SPRY1, CCDC117, PLIN2, SPP1, SNX10, ST6GALNAC5, CCND2, PLSCR1, KRT13, NUP62CL, CFH, LYZ, TFPI2, UBE2E2, CD96, S100P, IL24, SPRR3, PCDHB13, SULT1B1, IDNK, GFRA1, ZNF883, AQP11, CYP3A5, DMBX1, SH3KBP1, ABCC1, GABRE, C16orf89, ZNF626, IL23A, NGF, SCG2, CNTN3, POU2AF2, CXCR4, NEK11, TBX21, PRR15, NALF2, APOBEC3B, ADCY5, EPHX2, PLPP4, CHST6, MICU3, NR1H4, RTL8C, ADGRG3, TEAD4, CACNA2D3, SPMIP5, ALDH2, C12orf56, STK32A, KRT19, PRSS1, ZNF114, TSHZ1, ADAM23, STK26, RORA, MAN2A1, PRKD1, UGT2A3, HPR, FXYD4, BEX4, WLS, APOC1, PDIA5, CACNG4, PNMA2, TM4SF4, AOC1, MAG, MFAP5, RADX, MNX1, SLC38A6, CCN5, TYRP1, FRMD5, MKRN3, TSPYL5, CRISPLD2, PRTFDC1, HSD17B8, POU5F1, TCN1, SPDEF, PTGS2, GALE, ARL9, PRR18, GPX7, C1QL1, GLB1L2, ABCB1, NCAM2, FN1, ERO1A, COL8A1, IL18R1, PIP4P2, EDIL3, VEPH1, CCL11, COL10A1, NAPRT, NPM3, SAMD11, ASPHD1, EHF, NPPC, AMOTL1, NEFH, FILIP1L, TENM4, CST6, CDCP1, THBS2, MARCO, SFRP2, HPD, KCNMB4, TMEFF2, CA12, ALDH1A1, SALL1, ESM1, KCNK15, CAMSAP2, KRT7, SERPINA3, PCSK1, FRMD3, SACK1F, GLYATL2, SETD5, CCT6B, ODAM, LTBP1, CENPU, FKBP10, GOLM1, FILIP1, DDIT4L, DHDH, TNNI3, H3C4, DCN, TMIE, HCAR1, MMP16, HMGCS2, SFTA2, LPAR1, FKBP15, MDK, BCHE, NID2, FAM3D, OXGR1, C9orf152, EVI2B, GLT8D2, SGK1, SIX2, RGS16, WFDC3, MMEL1, PAEP, SKAP1, GYPC, SCG5, CHST2, TMEM270, PTPRZ1, GRIA4, MYOM2, ADAM28, IGFBP4, SAMD13, CSAG1, PYY, TMEM171, FUNDC1, PIP, ADH1C, ZNF750, ZNF423, CPPED1, TGFA, PBK, ADORA1, ANKRD65, B2M, PLN, ELOVL2, EPS8, HLA-DQA1, RNF112, CLEC11A, SLC7A7, DNER, HOXC13, CHST1, ABRACL, ALPG, CCDC6, MYO10, ANO5, GALNT12, MAD1L1, ABCG1, TUSC1, PNCK, PDGFRA, CELSR1, EDNRB, FOCAD, FUT2, ACTA2, KRT23, NFIB, NEURL1B, NMU, CD200, PSD3, PRDX2, HAPLN2, SLC20A2, GPM6A, POU3F2, FAM20C, SOAT1, ADGRA1, NECTIN3, CHST4, CD68, TMEM190, F10, CXCL10, SUSD4, CRYAB, FHOD3, DEPTOR, NEXMIF, SYT4, GSC, RBP4, ARHGAP18, RPS14, COL4A3, E2F5, ZNRF2, GSDME, CLDN2, CERT1, LGALS4, IL10RB, KCNMB1, RAMP1, BBOX1, MAGEA4, ANXA10, RGMA, BEX1, SLCO4A1, PITX1, KANK1, NAP1L2, BCL2A1, HOXA9, SLC1A2, MYT1, TMEM100, ERP27, MAP1A, AKR1B10, ACP6, PCYT1B, ANTXR1, MUC2, NQO1, TMEM151A, BASP1, GPNMB, BARX1, FYN, CD55, FDCSP, RBM47, CDH1, PYGL, FOSL1, PLPP3, SEMA3E, SH3RF3, PTEN, AGTR1, NRXN3, CNN1, NAALADL2, NRK, MAPK8IP1, RAB11FIP1, VSIG2, DMBT1, EOMES, EPHA3, SPINT2, LRP4, RELN, TNS4, GATA2, COL11A2, WNT7A, PRSS21, PDE7B, NLRP2, FERMT3, SCARA5, ATP1A2, SCD, DUSP26, DKK4, LY6D, CA8, SUSD3, PTPN13, SLC6A17, ADTRP, PLEK2, GZMK, CRADD, PEG10, MCEMP1, IL1B, PRAME, VTCN1, NPY, GABBR2, NPTX2, ROS1, LIX1, KIF5A, SNCA, P2RY12, DUSP5, COL17A1, SDC2, GPX2, TUSC3, LRP3, GPC1, TNFSF4, FLRT3, ZNF703, A4GALT, LCP1, DUOX2, IPCEF1, LUM, ORM2, ATF5, ALB, COL6A3, DSP, PLAU, FAM181B, PI3, KIF20A, CHKA, PTPRD, MYBL1, GINS4, CCL8, FZD1, S100A9, ADGRG6, TDRD7, DYNLRB2, RASGEF1A, RBCK1, CLU, FCRL5, CSDC2, CMTM5, HSD17B14, TMEM139, PCYOX1L, HBB, RDH10, CRLF1, CD300A, SLC37A2, SPOCK3, CXCL14, GDNF, SLPI, CRYM, FGFR3, EYA1, CFP, GPRC5C, SLC22A3, FADS1, DERL3, VAT1L, LY96, CAAP1, SNAI2, CALHM6, ILDR2, TRIB3, CXCL3, MANSC1, PCDH19, VGLL3, SFTPA1, CD38, OSBPL3, SLC26A9, MSLN, KRT5, NDN, MAGEA1, CWH43, HTATIP2, LGALS1, TSPAN1, ETV5, CCDC68, A2M, F2RL1, SNAP25, BMP2, ARSL, GLDC, TGIF1, RPL22L1, TFF1, AOC3, SSTR1, FOLR2, ULBP2, COL3A1, PIGT, ICAM3, DRC9, SYNGR3, LRMDA, SORCS2, SCUBE2, KIF5C, AOX1, ADGRF1, LARGE1, NAPSA, LTO1, XKRX, PRODH, CLIP4, CRB2, ITIH5, CD14, FMO2, PSAT1, AGR3, NRCAM, KRT80, RRAGD, C1RL, SELL, MUC4, OIP5, FOXF1, KCNN3, MASP1

Column: pcbi.1007607.s008.xlsx-cetuximab-Unnamed_0
Genes (702): GNA14, TENT5A, H2AC6, SERPINA1, TMEM59L, TFF2, SDCBP2, GPR68, MLLT3, C1RL, FAXC, XDH, ITGA2, C1orf210, KRT13, SLC25A24, SPARCL1, ANXA3, VNN1, DNER, CCL2, DENND4C, SERPIND1, HAS2, RERG, GPBAR1, TMEM92, TREM1, MAGEA4, ZNF467, IL1A, TENM2, TLR2, MET, IGSF3, FGF13, GHR, TFF3, MT2A, CEP15, CD70, HSPB8, BCAT1, KRT6A, SYCP2, TACC1, SLC1A1, EPHB1, SCG5, TMSB15A, STMN2, MAGI3, ECHDC3, AKR1B15, ICA1, CSGALNACT1, RETREG1, ZNF502, SLC35F3, LONRF2, FMO4, BHLHA15, LRRC8C, GABRP, DIO1, HENMT1, APLN, HEBP2, SFTPD, SLC7A5, STK17B, RNF128, HOXD8, TMOD1, UPK1B, GPM6A, INSM1, SLC35F1, SLC15A1, ERRFI1, TCN1, SLC27A2, RASIP1, OVOL1, SPON2, FGFBP1, SOX9, TUBB6, ADGRG2, AQP5, FZD8, OAS3, CSF2RA, TSPAN12, C3orf70, KCNN2, ACSL1, CXCL5, POU5F1, IGF2BP2, TCEAL1, MYL9, CXCR4, ARC, AKR1B10, TWSG1, LRRC17, MUC5B, GATM, SOX17, FCER1G, SMOC1, SYT13, HLA-DPA1, BAAT, SRGN, COL6A1, CTTNBP2NL, CYP24A1, TCIM, PIP, ST8SIA3, RIMS4, SOWAHA, HMGCS2, BCAM, TNF, ATAD3C, SPRY1, POMC, PBLD, NFIB, FREM2, STC2, RPL39L, HSD17B2, DUSP1, KRT4, MAP7, CITED4, ASS1, SCIN, HAPLN3, ZNF334, CAMK1D, C1QL1, MYEOV, PPP1R3C, TESMIN, SPRY4, KRT5, SLCO1A2, NKX2-5, FHL1, CD200, IFI27L2, KRT7, MEOX1, SMARCA1, FAM89A, TENM1, LDLR, AHNAK2, PTGFRN, NUDT10, COL21A1, TPSG1, ANO1, SACK1E, SLC46A3, CAMK2D, IER3, P3H2, TUBB2B, PRICKLE1, DPEP1, PLAC8, IL22RA1, REG4, CDH10, FAM180A, RRAGD, TUBB4A, NUDT19, IDO1, TSPAN7, ROBO3, CEMIP, CLEC2L, PLAGL1, CASP1, OPN3, AMIGO2, GABRE, TFF1, STING1, LTB, DQX1, STOX1, METTL1, COL4A5, PHYHD1, ZNF311, PCDHB5, ALDH1A3, NLGN1, MMP3, SNCA, PITX1, SLC7A2, GCNT3, ANO9, SLC16A6, CST7, CD2, MEF2C, NPW, NTRK2, CDHR5, SFTA2, PMEPA1, ACO1, CRABP2, QPCT, ANKRD22, PRR15L, KCNJ10, KRT19, PROC, RIBC2, WNK4, LDLRAD1, EGFLAM, FILIP1, PROM2, APOD, FBXO2, GALNT5, CRYAB, HBB, PDGFRA, NKAIN4, GPC5, CDCA7, CRIP2, TMPRSS11E, EN1, LRRC47, STUM, IFITM2, MANEAL, NTS, KCNN3, GCAT, CALML5, HLA-DRA, SLC34A2, GRIP1, ULBP2, STEAP1B, JADE2, ST6GALNAC1, LIF, BMP7, PNMA2, WNT7A, GPR15LG, PLIN2, C6orf141, REG3A, NUDT11, CST2, ZNF329, PTX3, CYP1B1, NEFH, GABRA3, CLIC3, SERP2, NOG, SOX21, IGSF1, NICOL1, TMEM139, SLC16A5, CHGA, GCHFR, KCNMA1, ANXA10, GALNT3, SCGB1A1, TUSC1, ZBTB16, GAL, RAB9B, RPP25, RAPGEF5, CELSR1, PLA2G2A, MAP6D1, SIK1, CHGB, KIT, SLC30A4, SRSF12, NR4A2, DDX60, PHKG1, CAVIN2, MOGAT3, DOP1B, PLA2G4A, C2CD4B, SKAP1, KRT20, CLCA2, BPIFB1, PADI3, DEPTOR, TM4SF1, SCGB1D2, CD1C, PEG10, KLK7, MN1, CLU, LAMA1, COL11A1, NMU, MSLN, CNTNAP2, ABCB1, CYP26A1, GSDMC, NAT1, SORCS2, GJB2, SYNGR1, NREP, TRIM45, TFEC, S100A14, ZNF404, HLA-DQA1, AMN, EMB, GTSF1, MAPK4, PI3, GLIS3, ATP1B2, RHOB, DIRAS2, MACROD2, COL3A1, HAPLN1, HOXA9, TSPAN8, NNMT, GPD1, TTK, KANK4, TENT5B, POPDC3, MMP9, NOX4, CP, PCDHB3, FOXJ1, SLC16A3, KRCC1, MAPK15, PLCG2, GATA5, ZDHHC14, RBP4, LILRA5, TTYH1, SCGB2A1, TRIM31, SIRPG, OGDHL, SLC44A5, DHCR7, CADM1, MAP7D3, DCLK1, C5orf46, RAB11FIP5, YPEL3, PILRB, SPHK1, SLC25A18, NEDD4L, APOBEC1, C3, INHA, PCDH7, ALDOB, SNAP25, S100P, IL36R, SCGB3A1, SERPINA3, CSAG1, CRAT, CSRP2, POU3F2, TNFAIP6, STOX2, MT1A, CDHR1, MUC15, EFEMP1, LRRN1, NMRAL1, NRK, FOXA3, SPRR1B, SLC7A11, TM4SF4, ARL14, KCNK15, CLDN6, NR0B1, PTGDS, BHMT2, TWIST1, GFRA1, CBLC, PRRX2, TNIK, PLAT, DIO2, IFI16, ABCG1, C4BPA, ABCA12, JPH1, RAB17, PPL, MLLT11, TSHZ1, TNS4, RIPPLY3, B3GALNT1, PTHLH, DIPK1A, NOL4, GPR34, FGL1, ELAPOR2, MOXD1, SUSD2, HPGD, BEST4, EIF1AY, IRX3, CCDC8, FAM20C, MMP1, HOXB2, PENK, DNAJC15, KRT80, ERAP2, RASGEF1A, RASEF, ZNF32, INA, ANKRD29, MYH10, LGALS4, MMP7, ITGB1, TBX3, ULBP1, CTSZ, IVL, HHEX, GRIA1, LGR5, FUT3, VGF, SMIM24, SLC26A3, BEX2, ID1, SEMA3A, PLIN4, GALNT13, ATAD3B, NR1D1, PGAP4, NR3C2, OXCT1, PLA2G10, LPCAT2, PDIA4, ADGRB3, KL, NUPR1, SERPINE1, CYP2B6, PF4, KRT6B, SULF2, SLC75A1, ARL4C, HAPLN2, RASSF6, HLA-B, SOCS2, DRC9, SPNS2, TMT1B, RFTN1, SUSD3, OLFM4, PXDN, TMEM132B, LTBP1, PLPP4, NDRG1, STARD13, C1QTNF4, UGT2B7, LY6D, ONECUT2, CHLSN, HTRA3, CPXM1, NCAN, SPINT2, H2BC11, TMEM45A, TCIRG1, CCL25, KIZ, COL1A1, FAM20A, CXCL2, S1PR5, ARHGEF26, RGL3, ANGPT2, CHAD, ATAD3A, CST4, TSPAN2, TWIST2, TIPARP, ITIH2, EMP2, ZNF750, CDKN1C, ZSWIM6, CABP7, SCEL, PTPRS, EFNA5, OMD, PDK4, SULF1, ANKRD1, DDX60L, SLC3A1, KCNJ15, PBX1, RASGRF1, SYNDIG1, FERMT3, CYB5A, GPER1, TRPV4, BARX1, OPCML, TMEM38B, LGI4, TRPA1, FN1, SEZ6, SORL1, BCAN, IL7R, TM7SF2, IFI27, ARHGAP22, COL7A1, SLC44A1, SLC14A1, NPC1L1, FGB, SPRR1A, VSTM2B, APLP1, EEF1A2, FLRT3, CCND2, IGFBP1, PNOC, JAM2, AZGP1, SELENOM, GPX2, NAPSA, GRIA3, VEGFD, ELF3, CRISPLD1, AQP4, CILP, NRCAM, GOLT1A, DNAH5, UNC5A, PLA2G4F, KRT6C, PPARG, EGFR, ZNF66, CREG1, CASQ1, NAALADL2, IL11, FABP6, S100A7, AIM2, PDGFA, LOXL4, NCCRP1, CST5, IDS, LIX1, NCAM2, ALDH1A1, RGS9, IRX4, FAM43A, IFITM10, PREX2, SLC25A48, SPP1, SFRP5, BTG3, CNTN1, F2RL2, SERPINA6, ADGRL2, SERPINB3, GLCCI1, PCSK1N, KLK6, MMP10, CPS1, FAM171A1, MFAP5, TM6SF1, CEACAM5, RAMP1, RAB20, NALF1, COL16A1, HRK, DKK1, DCAF12L2, VWDE, MYBPC1, DNM3, MXRA5, BAMBI, LRRC4, CCND1, TMEM88, SPMIP5, CLEC1A, CCDC68, CKB, RCBTB2, TCF21, FAP, LOXL1, FSTL1, PDE7B, PITX2, TFPI2, IGF1R, RDH16, SORBS2, CDK6, TIMP3, RRAGB, IRX1, CLDN10, QTMAN, IGFBP5, ABO, ANKS1B, DMRT2, STMN4, ITGBL1, CYTL1

Column: pcbi.1007607.s008.xlsx-dabrafenib-Unnamed_0
Genes (800): PARM1, SLC15A2, VAMP8, RAD18, REC8, SCNN1B, PLCXD3, TLR2, IGFBP2, FN1, MRO, RPL39L, CXCL14, SFTPD, NACAD, SRMS, GADD45G, CPA3, KCNQ3, SLC13A3, SOWAHA, GAA, CTSW, CD1D, GASK1B, SPINK4, FAM174B, ITGA1, TUBB2B, BNC1, TMEM156, SIK1, SLCO4A1, PCLAF, SYCE3, ATP10A, BTG3, PROSER2, SCGB1D2, TM4SF1, ZFHX4, RBP7, GABBR2, ZNF853, SUCNR1, CAMK2D, B3GNT3, SLC4A3, GPM6A, CEL, HPGD, NMNAT2, NTM, FXYD3, IFITM3, CDH20, PLP1, ITIH5, POU3F3, ITM2A, TFF2, LGALS1, LPCAT2, MT1F, GCNT3, CNN1, HERC5, GPR183, ZNF883, LHFPL6, RGS2, DIPK1C, HMGA2, TCN1, EMX2, TMPRSS4, C1orf53, CABYR, SLC35F5, HOMER2, GOLGA8A, HBB, ZP3, WDR47, ARHGEF40, ADAM23, AQP1, HORMAD1, TEX30, PRIMA1, ROS1, CNGA1, KLRB1, SHISA9, ASPN, SLC6A12, SLC16A8, STK32A, CHI3L1, PIP5KL1, PI16, NEURL1B, COX7A1, MGP, HOXC4, ST6GALNAC1, SLC33A2, LGI4, LRRN2, LRRC4, CD44, KHDRBS3, LYN, LDHA, PTPRN2, CLSTN2, RBP1, CA2, KAT6A, GDA, EPHX1, SOSTDC1, PI3, CTHRC1, TCIM, UNC13A, TUSC1, CDC42EP4, MAL, MT3, ALKAL2, PAEP, COL5A1, FBXO2, FHOD3, C2orf72, STEAP1B, SLC38A5, DDX3Y, GSTP1, SERPINB1, CXCL9, REG1A, VPS37B, KITLG, TIGD1, GFAP, IGLL5, EDN1, CXCL6, DOCK11, FAM241A, CSF3, E2F5, DOK5, BARD1, GSN, DMRTA1, CTSH, PLAT, TBX3, LAMB3, MYBPC1, CLDN18, TMTC1, AK5, CDKN2A, DIO3, EVA1B, GLDC, DOCK10, TENM2, MYCN, SCNN1G, HES4, CNTN3, GATA4, HOPX, ZFP82, ZIC2, MYL9, KIRREL3, COL3A1, CYTL1, CSTB, MEIS2, KCNJ16, POSTN, REG4, SLC6A11, TPSAB1, SKA1, SCCPDH, LMO3, FBXO32, ZBED2, GASK1A, NDN, FAM107B, SCG3, GLB1L2, AKR1C1, ATL1, CELSR2, LCK, TMPRSS3, GPM6B, GDF11, CXCL1, NRCAM, BIK, PCDHB2, CHGA, MT2A, FOS, GLIPR1, APOL1, PGAP4, DDB2, CALML3, UCN2, PHYHIPL, TTBK1, FOXQ1, HOXA7, PLCG2, OLIG1, RNF212, WFDC2, PTH1R, ABTB3, ITGA10, SLC7A2, ASTN1, TUBB2A, NTRK3, ADGRL4, PGC, PABPC4L, CLDN5, ANXA6, NCAN, TUBB4A, COL9A3, IGFBP4, HOXA13, SIGLEC8, PPP1R1B, GUCY1B1, PTPRH, FAM131B, MRGPRF, H2BC12, MEGF11, CHL1, PLIN2, RTN4RL1, RNF135, LRRTM3, SNAI2, TRNP1, DYSF, SPX, SLC24A3, NXPH1, CREG1, VCAN, CHRM3, PLA2G4F, RHOJ, MTMR11, UBE2L6, ABHD12B, AGR2, ANXA3, MGST1, ADH1C, WNT9A, SDCCAG8, SLC36A4, ELOVL2, IGSF21, LAMA1, MYLIP, ECHDC2, DNAJA4, APOBEC3B, C4BPA, SOX21, COL10A1, ITGA11, PRSS50, CD207, USP2, PLEKHN1, ATP13A4, ARC, SLITRK6, MXD4, C8G, NEFH, CLEC2B, PDX1, LHFPL4, EFR3B, CALY, KCNJ15, BEAN1, B3GALT1, MAPK13, BST2, GALNT6, NECTIN3, PRSS23, CLDN6, NEK2, GPR19, PLCD4, CABLES2, PPP1R3C, KCNK5, SNCB, PLA2G4C, RORA, LRRC34, TNFRSF13C, ITGA9, CDIP1, GIMAP2, RGS10, KCNJ4, OPCML, COL2A1, TMEM200B, SDC2, GRIA4, SLC6A1, SPINK1, SNCAIP, UGT2B7, DUSP2, SLC16A6, SCD, IRX1, LIX1, SPACDR, NAPSA, LRP1B, GZMB, ASS1, CYP27C1, CILP2, MT1A, RFXANK, ELFN1, SMAD1, ZNF600, EPS8L3, CST4, COBLL1, FOXL1, PSAT1, COL9A2, CTSO, LPAR6, SPOCD1, PIGR, ISM1, SLC25A4, SERPINB6, SLC6A15, PLEK2, CLIC2, C7, QPCT, TSC22D1, ABLIM1, TSPAN31, KRT19, EPB41L3, SOX8, SLC22A4, BCL2A1, NADSYN1, LAMA3, C3, DMKN, BMP2, NKX2-2, ONECUT2, EIF5A2, ARHGEF26, AKAP12, BAMBI, IRX4, CLIC6, PRDX2, SHROOM2, LHFPL3, LBP, GSPT2, C1QL1, CYP17A1, CYS1, CACNG4, PLS3, CP, IL1R2, TRPV2, BEX2, NNAT, AZGP1, NLGN4X, PEBP4, SH2D4A, LDLR, NECAB2, SQLE, SLAMF8, NPY, BCHE, TPD52L1, ADORA2B, TFPI2, RGS18, CXCL5, CYBA, SPARCL1, CEND1, AGT, DHRS2, NEU4, CLDN1, DYNC2H1, SRPX, DAAM1, MAP2, ERICH3, DCDC2, NTS, PRICKLE1, SST, SOCS2, CMTM8, JAKMIP2, DLX6, MAPK10, CD55, LRG1, MYLK, FGF9, KLF4, S1PR5, DUSP6, DIP2C, S100P, ABAT, NELL2, RTP4, HYLS1, DNAJC22, SIRPG, MUC5B, EPHX2, KLK7, NMU, MOCOS, GAS1, BANK1, FAM3D, IFI27, TNFAIP6, MMP7, SOX5, PTPRN, SLC2A5, COL1A1, AK4, CNIH3, KRT23, ACTN2, SMYD4, HRCT1, BASP1, FABP4, PLA1A, RASGRF1, IGF2BP2, TSACC, SMARCA2, KLF2, SCPEP1, SLCO3A1, P4HA2, TMEFF2, SALL1, SFRP2, GJA1, FMN2, STMN3, NCAM1, PHGDH, KCNIP1, GSTA4, KIF18A, TCEAL7, ZMIZ1, LRRC17, SLC38A4, ABCG1, M1AP, VAMP5, GBP5, DEPP1, VGF, CTNNA2, PRKAB2, CAPSL, FAM181B, C16orf89, PODNL1, SLC25A18, ENPP5, NAV2, TYW2, PLAUR, NR2F1, NTNG1, GMFG, SERPIND1, TRIP6, GPRIN2, ELOVL6, GGT6, LUM, ALDH1A1, FAM43A, P2RY12, GABRD, FYN, ATP1B2, LMX1B, LARP6, MXRA5, DPP6, SHROOM3, STK26, RTN1, PI15, PTP4A3, DNAAF11, CPLX2, PIMREG, ID3, PSMB9, KLF5, PLA2G2A, PDZK1IP1, RRAD, SFRP4, MALT1, TSPYL5, PTN, CCNP, BCAN, CAPN6, H2BC5, AQP5, PDIA2, TES, CCDC146, CLDN4, UBE2C, ATP6V0A4, EGR1, KCNN4, ST6GAL1, SCG2, HK2, CKAP4, UPP1, SH3RF3, GSTA2, ELF4, SFRP1, KCNK2, CTPS2, ITGA3, GABBR1, NID1, TPSG1, DMBT1, FADS1, CD3D, CD5, CHST7, CA9, LYPD1, FAM20A, CHRNA1, SH3GL3, DACT2, PRDM8, MBP, TFAP2C, SGCE, KLHDC4, PTGS2, TMEM47, ELAVL4, PSCA, XAF1, ANO1, KIAA1549L, SEMA6A, GLRX, SLPI, BBOX1, CYP2C8, UBE2E2, TAF4B, A2ML1, NLRP2, PLPP7, GPR143, RIPK4, SERGEF, IL1B, SERPINA3, FGGY, ENC1, RIMS2, SOX15, TNFSF11, CD302, GJB1, PLPP4, DNALI1, ITM2C, DUSP5, ZNF683, VEPH1, KIF17, GSTZ1, FYB2, FAM181A, LAMC2, GALNT8, COL4A3, CHI3L2, FZD6, FAM167A, LTBP2, SNTB1, SERPINA5, SLC13A5, FCGR2B, TTYH1, THY1, S100A10, TGFBI, IGFBPL1, RASIP1, FBXO6, NPC1L1, CHST11, MUC15, PON2, IGF2BP1, SCML1, MUC6, WDR38, LXN, CLDN2, MYEOV, NOG, CEACAM5, PYROXD2, MSLN, RAET1G, SPACA6, PRSS33, ATPAF1, CIMIP1, YOD1, RNF223, CMBL, ARMCX4, AKR1B10, TMEM163, SCGB3A1, CDH3, ASRGL1, DSC2, CPE, NNMT, EPHA4, SP5, BTNL3, NOTUM, CCND2, ARHGAP18, CXCL8, FKBP10, TSPAN8, CACNG7, OIT3, RPL22L1, GALNT12, TSPAN12, CD247, SLAMF7, ZNF334, TIPE3, DGKG, AQP4, HSPA1A, UBE2E3, GATD3, CD200, AKR1C2, CTSZ, SYNM, EMP3, SCGB2A1, SERPINI1, AIM2, DOCK5, MAPK8IP2, TUBA1A, MT1M, RAD54B, ELAPOR1, GJB2, RPS4Y1, AP4M1, COL13A1, EMP2, NCCRP1, RAB33A, SLC26A2, CRYAB, PLEKHG4B, SPP1, RHBDF2, HACD1, BHLHE41, ACKR1, CCDC198, LYPD2, ABO, TFF3, CFAP53, PERM1, PHLDA3, HABP2, ABTB2, GFPT2, SYT17, MEDAG, CHST9, LGALS2, OLFML3, RNF128, KCNB1, GLB1L3, RXRG, FAM78B, ERRFI1, TM4SF4, WIPI1, SREBF1, CD96, CXXC5, LY6E, STC2, CST1, BIN1, S100A9, CADM3, IFI27L2, SLFN12, ICOS, CACHD1, HEY1, CEMIP2, TGM2, CDH4, GGT5, CHST1, KRTDAP, PBDC1, SERPINF1, CCL2, FST, MFAP5, FAM171A2, CISH, TMEM158, CRABP2
